Paper: PMC12263429
Gene lists read by software from the paper's tables and supplementary files (Rummagene). Names were converted to human gene symbols, whatever the organism studied; row order is not kept.

Column: 41594_2025_1555_MOESM3_ESM.xlsx-Supplementary_Table_1-MCC_bCBS-Supplementary_Table_1_Coordinates_of_capture_oligonucleotides_used_in_MCC_Tri-C_and_Capture-C_experiments; 41594_2025_1555_MOESM3_ESM.xlsx-Supplementary_Table_1-MCC_prom-Supplementary_Table_1_Coordinates_of_capture_oligonucleotides_used_in_MCC_Tri-C_and_Capture-C_experiments; 41594_2025_1555_MOESM3_ESM.xlsx-Supplementary_Table_1-Tri-C_CBS-Supplementary_Table_1_Coordinates_of_capture_oligonucleotides_used_in_MCC_Tri-C_and_Capture-C_experiments; 41594_2025_1555_MOESM3_ESM.xlsx-Supplementary_Table_1-Tri-C_enh-Supplementary_Table_1_Coordinates_of_capture_oligonucleotides_used_in_MCC_Tri-C_and_Capture-C_experiments; 41594_2025_1555_MOESM4_ESM.xlsx-Fig_6f-g-Unnamed_3
Genes (49): ARL4C, ATP8B4, BCL11A, BCL2, BLK, CCL2, CCR1, CD14, CD163, CD38, CD93, CITED2, CREG1, DDIT4, DNTT, EBF1, EPS8, FOSL2, FRAT2, GAS7, HCK, IGLL1, IGLL5, IL10RA, IL7R, IRAG2, IRF8, ITGAX, KDM7A, KLF4, KLF6, LMO2, LYN, MAFB, MXD1, MYB, NFKBIZ, PAX5, PELI1, PTPRC, RAG2, RBM47, RBPJ, RORB, SRGN, TNFRSF1B, TNFSF10, TRIB1, TRPS1

Column: 41594_2025_1555_MOESM3_ESM.xlsx-Supplementary_Table_1-MCC_ppCBS-Supplementary_Table_1_Coordinates_of_capture_oligonucleotides_used_in_MCC_Tri-C_and_Capture-C_experiments
Genes (41): ARL4C, ATP8B4, BCL11A, BCL2, BLK, CCR1, CD14, CD38, CD93, CITED2, CREG1, DDIT4, DNTT, EBF1, EPS8, FOSL2, FRAT2, GAS7, HCK, IGLL1, IGLL5, IL10RA, IL7R, IRF8, ITGAX, KDM7A, KLF4, KLF6, LMO2, LYN, MAFB, MYB, NFKBIZ, PAX5, RAG2, RBPJ, RORB, SRGN, TNFRSF1B, TRIB1, TRPS1

Column: 41594_2025_1555_MOESM3_ESM.xlsx-Supplementary_Table_1-CC_prom1-Supplementary_Table_1_Coordinates_of_capture_oligonucleotides_used_in_MCC_Tri-C_and_Capture-C_experiments
Genes (54): ARHGAP22, ARL4C, ATP8B4, BCL11A, BCL7A, CCR1, CD14, CD163, CD19, CD300E, CD300LF, CD38, CD79A, CITED2, CREG1, DDIT4, DNTT, DTL, EPS8, FGL2, FRAT1, FRAT2, HPS4, IGLL5, IL12RB2, IL7R, IQGAP1, IRF2BPL, IRF8, ITGAX, JUNB, KCNK13, KDM7A, LEF1, LILRA5, LMO2, LTBR, LYZ, MAFB, MMP9, MYB, NFKBIZ, PELI1, PHACTR3, PRKCH, RAG2, RORB, SERPINA1, SLAMF1, SRGN, TLE1, TLR7, TRPS1, VSIG4

Column: 41594_2025_1555_MOESM3_ESM.xlsx-Supplementary_Table_1-CC_prom2-Supplementary_Table_1_Coordinates_of_capture_oligonucleotides_used_in_MCC_Tri-C_and_Capture-C_experiments
Genes (26): BCL2, BLK, CCL2, CD48, CD93, EBF1, FCGR1A, FPR1, GAS7, HCK, IFNGR2, IL10RA, IRF1, KLF6, LILRA6, LYN, MS4A1, MS4A6A, MXD1, PAX5, PTPRC, SOCS3, TASL, TNFRSF1B, TNFSF10, TRIB1

Column: 41594_2025_1555_MOESM4_ESM.xlsx-Fig_1f-Unnamed_3; 41594_2025_1555_MOESM4_ESM.xlsx-Fig_4f-Unnamed_3; 41594_2025_1555_MOESM4_ESM.xlsx-EDF_2c-Unnamed_3
Genes (34): ATP8B4, CCL2, CCR1, CD14, CD163, CD93, CITED2, CREG1, DDIT4, EPS8, FOSL2, FRAT2, GAS7, HCK, IL10RA, IRF8, ITGAX, KDM7A, KLF4, KLF6, LMO2, LYN, MAFB, MXD1, NFKBIZ, PELI1, PTPRC, RBM47, RBPJ, SRGN, TNFRSF1B, TNFSF10, TRIB1, TRPS1

Column: 41594_2025_1555_MOESM4_ESM.xlsx-Fig_1g-Unnamed_3; 41594_2025_1555_MOESM4_ESM.xlsx-EDF_2e-Unnamed_3
Genes (15): ARL4C, BCL11A, BCL2, BLK, CD38, DNTT, EBF1, IGLL1, IGLL5, IL7R, IRAG2, MYB, PAX5, RAG2, RORB

Column: 41594_2025_1555_MOESM4_ESM.xlsx-Fig_2d-Unnamed_3
Genes (22): ATP8B4, CCR1, CD14, CD93, CITED2, CREG1, DDIT4, FOSL2, FRAT2, IRF8, ITGAX, KLF4, KLF6, LMO2, LYN, MAFB, NFKBIZ, RBPJ, SRGN, TNFRSF1B, TRIB1, TRPS1

Column: 41594_2025_1555_MOESM4_ESM.xlsx-Fig_2e-Unnamed_3
Genes (33): ATP8B4, CCL2, CCR1, CD14, CD163, CD93, CITED2, CREG1, DDIT4, EPS8, FOSL2, FRAT2, GAS7, HCK, IL10RA, IRF8, ITGAX, KDM7A, KLF4, KLF6, LMO2, LYN, MAFB, MXD1, NFKBIZ, PELI1, RBM47, RBPJ, SRGN, TNFRSF1B, TNFSF10, TRIB1, TRPS1

Column: 41594_2025_1555_MOESM4_ESM.xlsx-Fig_3f-Unnamed_2; 41594_2025_1555_MOESM4_ESM.xlsx-Fig_5j-Unnamed_2; 41594_2025_1555_MOESM4_ESM.xlsx-EDF_5h-m-Unnamed_2
Genes (33): ATP8B4, CCR1, CD14, CD163, CD38, CD93, CITED2, CREG1, EPS8, FOSL2, FRAT2, GAS7, IGLL1, IL10RA, IRF8, ITGAX, KDM7A, KLF4, KLF6, LMO2, LYN, MAFB, MXD1, NFKBIZ, PELI1, PTPRC, RBM47, RBPJ, SRGN, TNFRSF1B, TNFSF10, TRIB1, TRPS1

Column: 41594_2025_1555_MOESM4_ESM.xlsx-Fig_3g-Unnamed_2
Genes (12): CCR1, CD163, EPS8, IFNGR2, IGLL5, IL10RA, IRF8, MAFB, MXD1, RBM47, SRGN, TRIB1

Column: 41594_2025_1555_MOESM4_ESM.xlsx-Fig_3h-Unnamed_2
Genes (9): ARL4C, BCL2, BLK, EBF1, IL7R, IRAG2, MYB, PAX5, RAG2

Column: 41594_2025_1555_MOESM4_ESM.xlsx-Fig_3i-Unnamed_2
Genes (6): ARL4C, BCL2, BLK, EBF1, IL7R, RAG2

Column: 41594_2025_1555_MOESM4_ESM.xlsx-EDF_2d-Unnamed_3
Genes (10): ARL4C, BCL11A, BCL2, CD38, EBF1, IGLL5, IL7R, MYB, PAX5, RORB

Column: 41594_2025_1555_MOESM4_ESM.xlsx-EDF_3c-Unnamed_2
Genes (29): CCL2, CCR1, CD14, CD163, CD93, CITED2, CREG1, EPS8, FOSL2, FRAT2, GAS7, HCK, IFNGR2, IGLL1, IGLL5, IRF8, KDM7A, KLF4, LMO2, LYN, MAFB, MXD1, NFKBIZ, PELI1, PTPRC, RBM47, SRGN, TNFRSF1B, TNFSF10

Column: 41594_2025_1555_MOESM4_ESM.xlsx-EDF_3d-Unnamed_2
Genes (6): ARL4C, BCL2, IRAG2, MYB, PAX5, RAG2
